Paper: PMC9052922 (part 5 of 5)
Source: Rummagene, which extracts columns of genes from supplementary tables. Genes are given as human symbols even where the study used another organism, and not in the table's order.

Column: 2020_267096_NAPOLI_TABS7_SUPPL.xlsx-Crossed-Analysis-92_common_elements_in_eRNA_assoc_peaks_and_eRNA_corr_genes_in_CL
Genes (90): MRTFB, KCTD18, IKZF2, PRPF38A, RCSD1, FAM120A, CEP192, SYPL1, TBL1XR1, RRM2B, ERP44, UBE2H, DDX42, ZNF608, TSN, PKIA, WDR70, ACTL6A, ATP6V1H, FAM8A1, ACO1, FAM107B, CYCS, DTNBP1, MELK, MFSD1, BET1, RB1CC1, AFF3, SH3GLB2, MME, QPRT, PDE7A, SH3YL1, RPTOR, YPEL1, GABARAPL1, UBE2J1, SYNE2, DCP2, ANKRD17, MADD, GFI1, AFF2, PPM1F, MPHOSPH6, NFIB, WDR19, SLC43A2, ACACA, ANKIB1, CREB5, MXI1, ECT2, PIK3AP1, CSNK1G3, TRIB2, PTAR1, DAAM1, TOX4, FDX1, CLASP1, RNF216, CCDC6, TGFBR2, CSTF2T, HSDL2, NR3C2, C9orf72, CYP2R1, SLC35A1, CHD7, SMARCA2, BBS9, SIAH1, GXYLT1, WDSUB1, VAV3, PRKCA, RARS2, EEPD1, CHCHD7, DEPDC5, RPS6KC1, SLC9A8, ITGAL, NFIA, MKLN1, HERC1, SPIN4

Column: 2020_267096_NAPOLI_TABS7_SUPPL.xlsx-Crossed-Analysis-11_common_elements_in_eRNA_assoc_peaks_eRNA_corr_genes_in_CL_AND_PT
Genes (11): ZNF608, ACTL6A, RRM2B, UBE2J1, MPHOSPH6, CHCHD7, AFF2, DEPDC5, SPIN4, PIK3AP1, MME

Column: 2020_267096_NAPOLI_TABS7_SUPPL.xlsx-Crossed-Analysis-104_common_elements_in_eRNA_assoc_peaks_and_eRNA_correlated_in_PT
Genes (102): CDCA7L, DEPDC1, SMC2, DMD, SRSF10, TFAM, GNPDA2, CDK6, RUVBL1, COX15, SORL1, DESI2, SYF2, TEX9, PLCG2, DLGAP5, MIS18BP1, FANCD2, REL, TMEM68, FBXO4, TTK, RPL5, ZFP62, CEP350, LYPLAL1, CDCA7, FBXO10, CFAP20DC, SNAPC1, MCTP2, CAND1, IDE, LY86, NUP35, XPO1, HDAC1, DCK, POTEA, LIN9, ZGRF1, FAM186B, RNGTT, ACAP2, RSL1D1, EIF4G3, MSI2, MSH2, CHD1L, DDX18, MED30, KBTBD8, ILDR1, DTL, CAAP1, TOX, CLVS1, PUS7, NSL1, COPS8, VRK1, NCAPG, CETN3, MTREX, CDK14, NIF3L1, POU2F1, KCNH8, LMNB1, RAPGEF5, POT1, RO60, FANCL, PELI1, SYK, RPA3, PRIM2, SMARCB1, SMIM20, BBX, ZNF804A, ETAA1, DDX20, RAD51B, VTA1, SS18, NOL7, CUX1, TXNDC16, ZBTB44, PTEN, EIF3L, BRD7, KLHL14, PPP1R8, NARS2, LSM8, LANCL1, NAP1L1, PXDNL, INTS8, CSE1L

Column: 2020_267096_NAPOLI_TABS7_SUPPL.xlsx-EnrichR_CL-eRNAbound_eRNA_corr_in_CL
Genes (26): SIAH1, TOX4, DDX42, RPTOR, AFF3, ZNF608, BET1, WDSUB1, MME, FAM120A, EEPD1, SPIN4, CREB5, SYNE2, DEPDC5, CSTF2T, TRIB2, NFIA, HSDL2, MFSD1, MPHOSPH6, MXI1, FAM107B, SLC35A1, ITGAL, RRM2B

Column: 2020_267096_NAPOLI_TABS7_SUPPL.xlsx-EnrichR_CL-Unnamed_2
Genes (16): CSTF2T, NFIA, WDR19, DCP2, KCTD18, SYNE2, AFF3, SMARCA2, MADD, ATP6V1H, MELK, IKZF2, BET1, HSDL2, RNF216, FDX1

Column: 2020_267096_NAPOLI_TABS7_SUPPL.xlsx-EnrichR_CL-Unnamed_4
Genes (7): RB1CC1, CYCS, UBE2J1, RNF216, UBE2H, PRKCA, RPTOR

Column: 2020_267096_NAPOLI_TABS7_SUPPL.xlsx-EnrichR_CL-Unnamed_6
Genes (7): RCSD1, UBE2J1, CLASP1, PDE7A, CSNK1G3, SLC35A1, MELK

Column: 2020_267096_NAPOLI_TABS7_SUPPL.xlsx-EnrichR_CL-Unnamed_7
Genes (7): MXI1, ANKIB1, MME, SLC35A1, SH3YL1, FAM8A1, KCTD18

Column: 2020_267096_NAPOLI_TABS7_SUPPL.xlsx-EnrichR_CL-Unnamed_8
Genes (7): TSN, DTNBP1, SLC35A1, GXYLT1, FDX1, TOX4, BET1

Column: 2020_267096_NAPOLI_TABS7_SUPPL.xlsx-EnrichR_CL-Unnamed_9
Genes (14): HERC1, MRTFB, NFIA, PRPF38A, DCP2, CLASP1, DDX42, ACACA, ANKRD17, RB1CC1, SYNE2, CCDC6, UBE2J1, TOX4

Column: 2020_267096_NAPOLI_TABS7_SUPPL.xlsx-EnrichR_CL-Unnamed_11
Genes (67): TBL1XR1, DCP2, ECT2, GXYLT1, TOX4, ITGAL, SPIN4, CEP192, DEPDC5, RNF216, ACTL6A, MADD, NFIB, WDR19, TRIB2, AFF3, CYP2R1, CCDC6, FAM107B, MELK, RPTOR, RPS6KC1, DDX42, ACACA, SH3YL1, HERC1, IKZF2, AFF2, WDR70, VAV3, NFIA, ATP6V1H, CLASP1, RARS2, MKLN1, MXI1, ERP44, RB1CC1, CREB5, NR3C2, CSTF2T, SMARCA2, PIK3AP1, PRKCA, GFI1, ANKRD17, FAM120A, TGFBR2, DAAM1, ACO1, KCTD18, ANKIB1, PTAR1, CHD7, PDE7A, SLC9A8, MME, SYNE2, CSNK1G3, RCSD1, RRM2B, MRTFB, ZNF608, HSDL2, SH3GLB2, EEPD1, BBS9

Column: 2020_267096_NAPOLI_TABS7_SUPPL.xlsx-EnrichR_CL-Genes
Genes (54): SLC9A8, HERC1, FAM8A1, ANKRD17, PDE7A, RCSD1, MFSD1, SYPL1, DTNBP1, UBE2J1, CHD7, KCTD18, AFF3, FDX1, HSDL2, CEP192, WDSUB1, WDR19, CYCS, QPRT, PRPF38A, CYP2R1, DDX42, MELK, PKIA, CLASP1, GFI1, CSTF2T, MME, ACACA, CHCHD7, DCP2, PTAR1, VAV3, NFIA, NR3C2, PRKCA, DEPDC5, AFF2, FAM107B, SIAH1, TGFBR2, GABARAPL1, CCDC6, RRM2B, MADD, MPHOSPH6, TSN, SH3GLB2, WDR70, FAM120A, SLC43A2, SLC35A1, RPS6KC1

Column: 2020_267096_NAPOLI_TABS7_SUPPL.xlsx-EnrichR_PT-p53_bound
Genes (18): ACTL6A, TTK, UBE2J1, RPL5, CSE1L, NAP1L1, VRK1, MPHOSPH6, SMARCB1, DTL, HDAC1, PTEN, FBXO4, XPO1, COPS8, RRM2B, MSH2, BRD7

Column: 2020_267096_NAPOLI_TABS7_SUPPL.xlsx-EnrichR_PT-POU2F1_bound
Genes (18): ETAA1, SRSF10, SYK, CDCA7, DDX18, MIS18BP1, CDK14, REL, POU2F1, FBXO4, SMARCB1, RUVBL1, ILDR1, CDCA7L, LY86, DMD, IDE, XPO1

Column: 2020_267096_NAPOLI_TABS7_SUPPL.xlsx-EnrichR_PT-CBEPB_bound
Genes (25): LMNB1, CAND1, CDCA7L, TTK, CUX1, CHD1L, CDK6, ZNF608, DEPDC5, ZNF804A, MCTP2, PTEN, EIF3L, FAM186B, LANCL1, NIF3L1, SMC2, ETAA1, DEPDC1, POU2F1, FANCL, BBX, MSI2, DMD, ACTL6A

Column: 2020_267096_NAPOLI_TABS7_SUPPL.xlsx-EnrichR_PT-CHEK1_bound
Genes (19): DLGAP5, SRSF10, LIN9, MSH2, VRK1, CSE1L, NCAPG, DDX18, RPA3, PRIM2, DEPDC1, XPO1, DTL, PUS7, CDCA7L, CDCA7, TTK, FANCD2, ZGRF1

Column: 2020_267096_NAPOLI_TABS7_SUPPL.xlsx-EnrichR_PT-WEE1_bound
Genes (18): DEPDC1, XPO1, ZGRF1, DLGAP5, PRIM2, CDCA7L, CSE1L, FANCD2, SRSF10, VRK1, DTL, NCAPG, TTK, MIS18BP1, MTREX, MSH2, DESI2, SMC2

Column: 2020_267096_NAPOLI_TABS7_SUPPL.xlsx-EnrichR_PT-TTK_bound
Genes (15): VRK1, MIS18BP1, DEPDC1, MSH2, XPO1, NIF3L1, DLGAP5, SMC2, NCAPG, DESI2, DTL, SRSF10, LIN9, CSE1L, FANCD2

Column: 2020_267096_NAPOLI_TABS7_SUPPL.xlsx-EnrichR_PT-SYK_druginhibition_283_GSE43510
Genes (11): RNGTT, MCTP2, NCAPG, CEP350, LYPLAL1, FANCD2, UBE2J1, CDCA7L, COX15, MSI2, SYK

Column: 2020_267096_NAPOLI_TABS7_SUPPL.xlsx-EnrichR_PT-SYK_druginhibition_287_GSE43510
Genes (8): NSL1, LY86, VTA1, RPA3, FANCL, ZBTB44, NCAPG, DMD

Column: 2020_267096_NAPOLI_TABS7_SUPPL.xlsx-EnrichR_PT-SYK_druginhibition_282_GSE43510
Genes (8): MCTP2, EIF3L, CDK6, ZBTB44, MME, RRM2B, CUX1, SYK

Column: 2020_267096_NAPOLI_TABS7_SUPPL.xlsx-EnrichR_PT-SYK_druginhibition_288_GSE43510
Genes (8): MCTP2, PLCG2, NCAPG, LY86, SYF2, SORL1, BBX, DCK

Column: 2020_267096_NAPOLI_TABS7_SUPPL.xlsx-EnrichR_PT-SYK_druginhibition_289_GSE43510
Genes (8): EIF3L, MIS18BP1, FANCL, DEPDC1, ZBTB44, SORL1, DESI2, TTK

Column: 2020_267096_NAPOLI_TABS7_SUPPL.xlsx-EnrichR_PT-regulation_of_transcription_from_RNA_polymerase_II_promoter_by_calcium-mediated_signaling_GO_1900621
Genes (8): MCTP2, CUX1, BRD7, RUVBL1, ACTL6A, PLCG2, POU2F1, SMARCB1

Column: 2020_267096_NAPOLI_TABS7_SUPPL.xlsx-EnrichR_PT-Carcinoma
Genes (78): POT1, DESI2, SPIN4, CUX1, MCTP2, NUP35, AFF2, SMARCB1, DTL, MSI2, RRM2B, PUS7, RO60, MTREX, KCNH8, POU2F1, RUVBL1, SMC2, PXDNL, CSE1L, BBX, DMD, PELI1, HDAC1, TOX, TXNDC16, INTS8, LMNB1, MIS18BP1, SNAPC1, CDK14, MME, FAM186B, EIF4G3, DEPDC5, REL, ETAA1, SORL1, XPO1, ZNF608, NCAPG, CAND1, DLGAP5, VRK1, KLHL14, DDX18, CDCA7, LANCL1, SYK, LIN9, VTA1, CDCA7L, RNGTT, CEP350, CLVS1, NIF3L1, RAPGEF5, MSH2, NAP1L1, PIK3AP1, ILDR1, NARS2, PPP1R8, DDX20, DEPDC1, FANCD2, IDE, TTK, ZNF804A, BRD7, EIF3L, PLCG2, ACTL6A, FBXO4, PTEN, KBTBD8, RPL5, ACAP2

Column: 2020_267096_NAPOLI_TABS7_SUPPL.xlsx-EnrichR_PT-RNA_binding_GO_0003723
Genes (16): NOL7, RPL5, LSM8, TFAM, MTREX, MSI2, EIF3L, PPP1R8, SYF2, RSL1D1, NAP1L1, SRSF10, RO60, EIF4G3, PUS7, DDX18

Column: 2020_267096_NAPOLI_TABS7_SUPPL.xlsx-EnrichR_PT-ubiquitin_protein_ligase_activity_GO_0061630
Genes (8): DTL, PELI1, KBTBD8, FBXO10, FBXO4, UBE2J1, FANCL, KLHL14

Column: 2020_267096_NAPOLI_TABS7_SUPPL.xlsx-EnrichR_PT-RNA_polymerase_II_distal_enhancer_sequence-specific_DNA_binding_GO_0000980
Genes (5): SMARCB1, REL, HDAC1, CUX1, ACTL6A

Column: 2020_267096_NAPOLI_TABS7_SUPPL.xlsx-EnrichR_PT-Genes
Genes (61): SNAPC1, BRD7, MSH2, GNPDA2, MCTP2, COPS8, INTS8, RPL5, FBXO10, DDX20, KLHL14, POU2F1, AFF2, ETAA1, PUS7, DTL, NAP1L1, NARS2, DCK, NUP35, ZBTB44, KBTBD8, CHD1L, DMD, MSI2, TEX9, PPP1R8, RRM2B, LY86, DEPDC5, HDAC1, CEP350, VRK1, CDCA7, CAND1, SMARCB1, TFAM, DDX18, KCNH8, CSE1L, FANCD2, DEPDC1, RSL1D1, MPHOSPH6, SORL1, RPA3, MTREX, RO60, TTK, FBXO4, SS18, LIN9, ZFP62, ACTL6A, BBX, NCAPG, CDK6, CETN3, NOL7, LYPLAL1, PLCG2

Column: 2020_267096_NAPOLI_TABS7_SUPPL.xlsx-EnrichR_PT-Genes_1
Genes (30): RRM2B, RO60, ZBTB44, INTS8, PPP1R8, FANCD2, POU2F1, KCNH8, CDK6, HDAC1, ETAA1, PLCG2, SS18, LY86, CHD1L, NOL7, NUP35, PUS7, SORL1, TTK, SMARCB1, DDX20, CDCA7, LYPLAL1, LIN9, MPHOSPH6, KLHL14, DTL, RPL5, DEPDC5
